Source: Rummagene, which extracts columns of genes from supplementary tables. Genes are given as human symbols even where the study used another organism, and not in the table's order.

Genes (6): BAG6 C6orf47 CLIC1 GPANK1 MSH5 PRB3
Column: polymers-17-02593.nxml-Table_1-Group_Title

Paper: PMC12526696
